Paper: PMC6868468
Source: Rummagene, which extracts columns of genes from supplementary tables. Genes are given as human symbols even where the study used another organism, and not in the table's order.

Column: db180290.nxml--Gene_name; db180290.nxml--Gene
Caption: in adipose tissue (as previously published [26]) and cg19693031 at TXNIP in skeletal muscle (**Table 4**)  Analysis of the top 18 T2DM-associated MVPs in nonblood tissuesT2DM-CONTXNIPABCG1PHGDHSLC9A3R1SREBF1SYNGR1CPT1ANDUFV1AKAP1SLC43A1C7orf50SLC1A5PFKFB3PORSLC9A1MAN2A2
Genes (16): ABCG1 AKAP1 CHLSN CPT1A MAN2A2 NDUFV1 NHERF1 PFKFB3 PHGDH POR SLC1A5 SLC43A1 SLC9A1 SREBF1 SYNGR1 TXNIP
